Gene lists read by software from the paper's tables and supplementary files (Rummagene). Names were converted to human gene symbols, whatever the organism studied; row order is not kept.

Genes (9): SF1, GDNF, AMH, SOX9, WNT4, SRY, FGFR2, FSHR, EMX2
Column: 13287_2020_1600_MOESM5_ESM.xls-Sheet1-Antibodies
Caption: with PBS for three times (10 min per wash). Later they were blocked with **5**  Table S5. Antibodies for immunofluorescence

Paper: PMC7045406
